Source: Rummagene, which extracts columns of genes from supplementary tables. Genes are given as human symbols even where the study used another organism, and not in the table's order.

Genes (12): ALK, BRAF, BRCA1, ERCC1, KIT, MET, MGMT, PGP, PIK3CA, PTEN, RRM1, TOP2A
Column: rt-2015-2-5992.nxml--Gene
Caption: thrombocytopenia. Molecular testing on tissue retrieved prior to treatment with temozolomide and irinotecan (Caris, **Table 1**)  Results of selected immunohistochemical and genetic testing for this patientMGMTBRCA1ERCC1PGPTOP2ATOPO1RRM1METPIK3CAPTENKITBRAFALK

Paper: PMC4508650
